Source: Rummagene, which extracts columns of genes from supplementary tables. Genes are given as human symbols even where the study used another organism, and not in the table's order.

Genes (713): ABCB7, ABCD1, ACE2, ACOT9, ACSL4, ACTRT1, AFF2, AGTR2, AIFM1, AKAP14, AKAP17A, AKAP4, ALAS2, ALG13, AMELX, AMER1, AMMECR1, AMOT, AP1S2, APEX2, APLN, APOO, APOOL, AR, ARAF, ARHGAP36, ARHGAP4, ARHGAP6, ARHGEF6, ARHGEF9, ARL13A, ARMCX1, ARMCX2, ARMCX3, ARMCX4, ARMCX5, ARMCX5-GPRASP2, ARMCX6, ARR3, ARSD, ARSF, ARSH, ARX, ASB11, ASB12, ASB9, ASMT, ASMTL, ATG4A, ATP11C, ATP1B4, ATP2B3, ATP6AP1, ATP6AP2, ATP7A, ATRX, ATXN3L, AVPR2, AWAT1, AWAT2, BCAP31, BCOR, BCORL1, BEND2, BEX1, BEX2, BEX4, BEX5, BGN, BMP15, BMX, BRCC3, BRS3, BRWD3, BTK, C1GALT1C1, CA5B, CACNA1F, CAPN6, CASK, CCDC120, CCDC160, CCDC22, CCNB3, CD40LG, CD99, CD99L2, CDK16, CDKL5, CDX4, CENPI, CENPVL1, CETN2, CFP, CHIC1, CHM, CHRDL1, CHST7, CITED1, CLCN4, CLCN5, CLDN2, CLIC2, CNGA2, CNKSR2, COL4A5, COL4A6, COX7B, CPXCR1, CRIPTO3, CRLF2, CSAG1, CSAG2, CSAG3, CSF2RA, CSTF2, CT45A1, CT45A2, CT45A3, CT45A5, CT45A6, CT47A1, CT47A11, CT47A6, CT47A7, CT47B1, CTAG1A, CTAG2, CTPS2, CUL4B, CXCR3, CXorf38, CXorf49, CXorf51B, CXorf58, CXorf65, CXorf66, CYBB, CYLC1, CYSLTR1, DACH2, DCAF12L1, DCAF12L2, DCAF8L1, DCAF8L2, DCX, DDX3X, DDX53, DGAT2L6, DGKK, DHRSX, DIAPH2, DKC1, DLG3, DMD, DMRTC1, DMRTC1B, DNASE1L1, DOCK11, DRP2, DUSP21, DUSP9, DYNLT3, EBP, EDA, EDA2R, EFHC2, EFNB1, EGFL6, EIF1AX, EIF2S3, ELF4, ELK1, EMD, ENOX2, ERAS, ERCC6L, ESX1, F8, F8A3, F9, FAAH2, FAM120C, FAM133A, FAM156A, FAM156B, FAM199X, FAM3A, FAM47A, FAM47B, FAM47C, FAM50A, FAM9A, FAM9B, FAM9C, FANCB, FATE1, FGD1, FGF13, FGF16, FHL1, FLNA, FMR1, FMR1NB, FOXO4, FOXP3, FOXR2, FRMD7, FRMPD4, FTHL17, FTSJ1, FUNDC1, FUNDC2, G6PD, GAB3, GABRA3, GABRE, GABRQ, GAGE1, GAGE10, GAGE12B, GAGE12D, GAGE12E, GAGE12F, GAGE12J, GAGE13, GAGE2A, GAGE2E, GATA1, GDI1, GDPD2, GEMIN8, GJB1, GK, GLA, GLOD5, GLRA2, GLUD2, GNL3L, GPC3, GPC4, GPKOW, GPM6B, GPR101, GPR119, GPR143, GPR173, GPR174, GPR34, GPR50, GPR82, GPRASP1, GPRASP2, GPRASP3, GRIA3, GRIPAP1, GRPR, GSPT2, GTPBP6, GUCY2F, GYG2, HAUS7, HCCS, HCFC1, HDAC6, HDAC8, HDX, HEPH, HMGB3, HMGN5, HNRNPH2, HPRT1, HS6ST2, HSD17B10, HSFX1, HSFX2, HTATSF1, HTR2C, HUWE1, IDH3G, IDS, IGBP1, IGSF1, IKBKG, IL13RA1, IL13RA2, IL1RAPL1, IL1RAPL2, IL2RG, IL3RA, IL9R, IQSEC2, IRAK1, IRS4, ITGB1BP2, ITIH6, ITM2A, KCND1, KDM5C, KDM6A, KIAA1210, KIF4A, KLF8, KLHL13, KLHL15, KLHL34, KLHL4, L1CAM, LAGE3, LAMP2, LANCL3, LAS1L, LDOC1, LHFPL1, LOC100533997, LONRF3, LPAR4, LRCH2, LUZP4, MAGEA1, MAGEA10, MAGEA11, MAGEA12, MAGEA2, MAGEA3, MAGEA4, MAGEA6, MAGEA8, MAGEA9, MAGEA9B, MAGEB1, MAGEB10, MAGEB16, MAGEB18, MAGEB2, MAGEB3, MAGEB4, MAGEB6, MAGEC1, MAGEC2, MAGEC3, MAGED1, MAGED2, MAGED4, MAGED4B, MAGEE1, MAGEE2, MAGEH1, MAGIX, MAGT1, MAMLD1, MAOA, MAOB, MAP3K15, MAP7D2, MAP7D3, MBNL3, MBTPS2, MCF2, MCTS1, MECP2, MED12, MED14, MID1, MID1IP1, MID2, MMGT1, MORC4, MORF4L2, MOSPD1, MOSPD2, MPP1, MSL3, MSN, MTCP1, MTM1, MTMR1, MTMR8, MXRA5, NAA10, NALF2, NAP1L2, NAP1L3, NDP, NDUFA1, NDUFB11, NHS, NHSL2, NKAP, NKRF, NLGN3, NLGN4X, NONO, NOX1, NR0B1, NRK, NSDHL, NUDT10, NUDT11, NUP62CL, NXF2, NXF2B, NXF3, NXT2, NYX, OCRL, OFD1, OGT, OPHN1, OPN1LW, OPN1MW, OR13H1, OTC, OTUD5, OTUD6A, P2RY10, P2RY4, P2RY8, PABPC1L2A, PABPC1L2B, PABPC5, PAGE1, PAGE2, PAGE2B, PAGE3, PAGE4, PAGE5, PAK3, PASD1, PBDC1, PCDH11X, PCDH19, PCSK1N, PCYT1B, PDHA1, PDK3, PDZD11, PDZD4, PFKFB1, PGAM4, PGK1, PGRMC1, PHEX, PHF6, PHF8, PHKA1, PHKA2, PIGA, PIM2, PIN4, PIR, PJA1, PLAC1, PLCXD1, PLP1, PLP2, PLS3, PLXNA3, PLXNB3, PNCK, PNMA3, PNMA5, PNMA6A, PNPLA4, POF1B, POLA1, PORCN, POU3F4, PPEF1, PPP1R3F, PPP2R3B, PQBP1, PRAF2, PRDX4, PRICKLE3, PRKX, PRPS1, PRPS2, PRRG1, PRRG3, PSMD10, PTCHD1, RAB33A, RAB39B, RAB40A, RAB40AL, RAB41, RAB9A, RAB9B, RAI2, RAP2C, RBBP7, RBM10, RBM3, RBM41, RBMX, RBMX2, RBMXL3, RENBP, REPS2, RGN, RHOXF1, RHOXF2, RHOXF2B, RIBC1, RIPPLY1, RLIM, RNF113A, RNF128, RP2, RPA4, RPGR, RPL10, RPL36A, RPL36A-HNRNPH2, RPL39, RPL9, RPS4X, RPS6KA3, RPS6KA6, RRAGB, RS1, S100G, SAGE1, SASH3, SAT1, SATL1, SCML1, SCML2, SERPINA7, SH2D1A, SH3BGRL, SH3KBP1, SHOX, SHROOM2, SHROOM4, SLC10A3, SLC16A2, SLC25A14, SLC25A43, SLC25A5, SLC25A6, SLC35A2, SLC38A5, SLC6A14, SLC6A8, SLC7A3, SLC9A6, SLC9A7, SLITRK2, SLITRK4, SMARCA1, SMC1A, SMPX, SMS, SNX12, SOWAHD, SOX3, SPACA5, SPANXA1, SPANXC, SPANXN1, SPANXN2, SPANXN3, SPANXN4, SPANXN5, SPIN2A, SPIN2B, SPIN3, SPIN4, SPRY3, SRPK3, SRPX, SRPX2, SSR4, SSX1, SSX2, SSX3, SSX4, SSX4B, SSX5, SSX7, STAG2, STARD8, STS, SUV39H1, SYAP1, SYN1, SYP, SYTL4, SYTL5, TAB3, TAF1, TAF7L, TAF9B, TBC1D25, TBC1D8B, TBL1X, TBX22, TCEAL1, TCEAL2, TCEAL3, TCEAL4, TCEAL5, TCEAL6, TCEAL7, TCEAL8, TCEANC, TEX11, TEX13A, TEX13B, TEX28, TFDP3, TFE3, TGIF2LX, THOC2, TIMM17B, TIMM8A, TIMP1, TKTL1, TLR7, TLR8, TMEM164, TMEM185A, TMEM187, TMEM31, TMEM47, TMLHE, TMSB15A, TMSB15B, TMSB4X, TNMD, TRAPPC2, TREX2, TRMT2B, TRO, TRPC5, TSC22D3, TSPAN6, TSPAN7, TSPYL2, TSR2, TXLNG, UBA1, UBE2A, UBE2NL, UBL4A, UBQLN2, UPF3B, UPRT, USP11, USP26, USP27X, USP51, USP9X, UTP14A, UXT, VAMP7, VBP1, VCF2, VCX, VCX2, VCX3A, VCX3B, VGLL1, VMA21, VSIG1, VSIG4, WAS, WDR13, WDR44, WDR45, WNK3, WWC3, XAGE2, XAGE3, XAGE5, XG, XIAP, XK, XKRX, XPNPEP2, YIPF6, YY2, ZBED1, ZBTB33, ZC3H12B, ZC4H2, ZCCHC12, ZCCHC13, ZCCHC18, ZDHHC15, ZDHHC9, ZFP92, ZFX, ZIC3, ZMAT1, ZMYM3, ZNF157, ZNF182, ZNF185, ZNF275, ZNF280C, ZNF41, ZNF449, ZNF630, ZNF674, ZNF711, ZNF75D, ZNF81, ZRSR2, ZXDA, ZXDB
Column: Table5.xlsx-TABLE_S5-Unnamed_27
Caption: Click here for additional data file

Genes (453): ABCB7, ACE2, ACOT9, ACSL4, ADGRG2, ADGRG4, AFF2, AIFM1, AKAP17A, ALAS2, ALG13, AMMECR1, AMOT, ANOS1, AP1S2, APEX2, APLN, APOO, AR, ARHGAP4, ARHGAP6, ARHGEF6, ARMCX2, ARMCX3, ARMCX4, ARMCX6, ARSD, ARSF, ARSH, ARSL, ASB12, ASMT, ASMTL, ATG4A, ATP11C, ATP6AP1, ATP6AP2, ATP7A, AVPR2, BCAP31, BCLAF3, BCOR, BEND2, BEX3, BEX4, BEX5, BGN, BMX, BRCC3, C1GALT1C1, CA5B, CACNA1F, CAPN6, CASK, CCDC120, CCDC160, CCDC22, CCNB3, CCNQ, CD99, CD99L2, CDK16, CDKL5, CENPI, CHIC1, CHM, CHRDL1, CHST7, CITED1, CLCN4, CLIC2, CLTRN, CNKSR2, COL4A5, COL4A6, COX7B, CRLF2, CSAG1, CSF2RA, CSTF2, CT45A10, CTPS2, CUL4B, CXCR3, CXorf38, CXorf65, CYSLTR1, DACH2, DCAF12L1, DCAF12L2, DDX3X, DGKK, DHRSX, DIAPH2, DIPK2B, DLG3, DMD, DNASE1L1, DOCK11, DRP2, DYNLT3, EDA, EDA2R, EFHC2, EFNB1, EGFL6, EIF1AX, EIF2S3, ELK1, EOLA1, ERCC6L, EZHIP, F8, FAAH2, FAM120C, FAM133A, FAM199X, FAM50A, FAM9C, FANCB, FGD1, FGF13, FGF16, FHL1, FLNA, FMR1, FOXO4, FOXP3, FRMD7, FRMPD3, FTSJ1, FUNDC1, FUNDC2, G6PD, GABRA3, GABRE, GCNA, GDI1, GDPD2, GEMIN8, GJB1, GK, GLOD5, GLUD2, GNL3L, GPC3, GPKOW, GPM6B, GPR101, GPR143, GPR173, GPR34, GRIA3, GRIPAP1, GRPR, GTPBP6, GUCY2F, GYG2, HAUS7, HCFC1, HDAC6, HDAC8, HEPH, HMGB3, HMGN5, HPRT1, HS6ST2, HSD17B10, HSFX1, HSFX2, IDH3G, IDS, IGBP1, IGSF1, IKBKG, IL13RA1, IL1RAPL2, IL2RG, IL3RA, IL9R, IQSEC2, IRAK1, IRS4, ITGB1BP2, ITM2A, JADE3, KANTR, KCND1, KCNE5, KDM5C, KDM6A, KLF8, KLHL13, KLHL15, KLHL4, L1CAM, LAGE3, LAMP2, LANCL3, LAS1L, LDOC1, LHFPL1, MAGEC3, MAGED1, MAGEE1, MAGEE2, MAGEH1, MAGIX, MAGT1, MAMLD1, MAOA, MAOB, MAP7D2, MBNL3, MBTPS2, MCF2, MCTS1, MECP2, MED12, MED14, MID1, MID1IP1, MID2, MORC4, MORF4L2, MOSPD1, MPP1, MSL3, MSN, MTM1, MXRA5, NAA10, NALF2, NAP1L2, NAP1L3, NBDY, NEXMIF, NHS, NHSL2, NKRF, NLGN3, NLGN4X, NONO, NOX1, NR0B1, NRK, NSDHL, NUDT10, NUDT11, NUP62CL, NXF3, NXT2, OFD1, OPHN1, OTC, OTUD5, P2RY10, P2RY8, PABPC1L2A, PABPC5, PAGE4, PCDH11X, PCSK1N, PCYT1B, PDHA1, PDK3, PDZD11, PDZD4, PFKFB1, PGK1, PGRMC1, PHEX, PHF8, PHKA1, PHKA2, PIN4, PIR, PJA1, PLCXD1, PLP2, PLS3, PLXNA3, PLXNB3, PNCK, PNMA3, PNMA5, PNMA6A, PNPLA4, POF1B, POLA1, PPP1R3F, PPP2R3B, PQBP1, PRDX4, PRKX, PRPS1, PRPS2, PRRG1, PRRG3, PSMD10, PTCHD1, PUDP, PWWP3B, RAB39B, RAB40A, RAB9A, RAB9B, RADX, RAI2, RBBP7, RBM10, RBM3, RBM41, RBMX2, RENBP, REPS2, RGN, RHOXF1, RIBC1, RNF113A, RPGR, RPL10, RPL39, RPS4X, RPS6KA6, RTL3, RTL5, RTL8A, RTL8B, RTL9, SAGE1, SAT1, SCML1, SCML2, SEPTIN6, SERTM2, SH3KBP1, SHOX, SHROOM2, SLC10A3, SLC16A2, SLC25A14, SLC25A5, SLC25A6, SLC6A8, SLC7A3, SLC9A7, SLITRK4, SMC1A, SMIM10L2A, SMPX, SMS, SNX12, SPIN2A, SPIN2B, SRPK3, SRPX, SRPX2, SSR4, STEEP1, STK26, STS, SUV39H1, SYAP1, SYN1, SYP, SYTL4, SYTL5, TAF1, TAF9B, TASL, TBC1D25, TBC1D8B, TBL1X, TBX22, TCEAL1, TCEAL2, TCEAL3, TCEAL4, TCEAL7, TCEAL8, TCEAL9, TCEANC, TENM1, TFE3, THOC2, TIMM17B, TIMP1, TMEM164, TMEM187, TMEM255A, TMEM31, TMEM47, TMLHE, TMSB15A, TMSB4X, TNMD, TRAPPC2, TREX2, TRMT2B, TRO, TSC22D3, TSPAN6, TSPAN7, TXLNG, UBA1, UBE2A, UBL4A, UBQLN2, UPRT, USP11, USP9X, UTP14A, UXT, VAMP7, VBP1, VCX3A, VCX3B, VEGFD, VMA21, WDR13, WDR45, WNK3, WWC3, XAGE2, XG, XIAP, XK, XPNPEP2, YIPF6, ZBED1, ZBTB33, ZC3H12B, ZC4H2, ZCCHC12, ZCCHC18, ZDHHC15, ZDHHC9, ZFP92, ZFX, ZMAT1, ZMYM3, ZNF157, ZNF182, ZNF185, ZNF275, ZNF280C, ZNF41, ZNF449, ZNF711, ZNF75D, ZRSR2, ZXDB
Column: Table5.xlsx-TABLE_S5-Unnamed_29
Caption: Click here for additional data file

Genes (11): AKAP17A, ARAF, ASMTL, CSF2RA, GDPD2, GTPBP6, PLCXD1, PPP2R3B, SH3KBP1, SPRY3, ZBED1
Column: Table3.xlsx-HB_A_46XY-GeneID; Table3.xlsx-HB_A_46XY-Gene_name
Caption: Click here for additional data file

Genes (11): AKAP17A, ARSD, ASMTL, CSF2RA, GTPBP6, PLCXD1, PPP2R3B, PRRG3, SPRY3, ZBED1, ZNF185
Column: Table3.xlsx-HB_B_46XY-GeneID; Table3.xlsx-HB_B_46XY-Gene_name
Caption: Click here for additional data file

Genes (112): ACOT9, AIFM1, AKAP17A, APOO, AR, ARHGAP4, ARMCX4, ARSL, ASMTL, ATP7A, ATRX, BCOR, BEX2, BEX4, BGN, BRCC3, CA5B, CD99, CD99L2, CFP, CHM, CHRDL1, COL4A6, CSAG1, CSF2RA, DDX3X, DHRSX, DOCK11, DYNLT3, EDA, EDA2R, EFNB1, FGD1, GABRE, GDI1, GDPD2, GPC4, GPR143, GPR173, GRPR, GTPBP6, GYG2, HDX, HEPH, IGSF1, IL13RA1, INTS6L, IQSEC2, KDM6A, LAGE3, LAMP2, LDOC1, MAGEA12, MAGED2, MAGEH1, MAOA, MAP7D3, MED12, MORC4, MORF4L2, MTMR1, PABIR3, PCDH11X, PDZD4, PHF8, PJA1, PLCXD1, PLP1, PLXNA3, PNMA3, PPP2R3B, PRPS2, PRRG3, PUDP, RBBP7, RPGR, RPS6KA6, RTL5, RTL8B, SAT1, SHROOM2, SLC16A2, SLC25A14, SLC35A2, SLC38A5, SLC7A3, SLC9A7, SMC1A, SMIM10, SOWAHD, SPRY3, SSR4, SYN1, TAFAZZIN, TBL1X, TCEAL4, TCEANC, TIMP1, TMSB4X, TRMT2B, TSPAN6, TSR2, TXLNG, UBA1, UBE2A, UBL4A, USP9X, XIAP, ZBED1, ZNF280C, ZNF75D, ZRSR2
Column: Table3.xlsx-HM_A_46XX-GeneID
Caption: Click here for additional data file

Genes (111): ACOT9, AIFM1, AKAP17A, APOO, AR, ARHGAP4, ARMCX4, ARSL, ASMTL, ATP7A, ATRX, BCOR, BEX2, BEX4, BGN, BRCC3, CA5B, CD99, CD99L2, CFP, CHM, CHRDL1, COL4A6, CSAG1, CSF2RA, DDX3X, DHRSX, DOCK11, DYNLT3, EDA, EDA2R, EFNB1, FGD1, GABRE, GDI1, GDPD2, GPC4, GPR143, GPR173, GRPR, GTPBP6, GYG2, HDX, HEPH, IGSF1, IL13RA1, INTS6L, IQSEC2, KDM6A, LAGE3, LAMP2, LDOC1, MAGEA12, MAGED2, MAGEH1, MAOA, MAP7D3, MED12, MORC4, MORF4L2, MTMR1, PABIR3, PCDH11X, PDZD4, PHF8, PJA1, PLCXD1, PLP1, PLXNA3, PNMA3, PPP2R3B, PRPS2, PRRG3, PUDP, RBBP7, RPGR, RPS6KA6, RTL5, RTL8B, SAT1, SHROOM2, SLC16A2, SLC25A14, SLC35A2, SLC38A5, SLC7A3, SLC9A7, SMC1A, SMIM10, SOWAHD, SPRY3, SSR4, SYN1, TBL1X, TCEAL4, TCEANC, TIMP1, TMSB4X, TRMT2B, TSPAN6, TSR2, TXLNG, UBA1, UBE2A, UBL4A, USP9X, XIAP, ZBED1, ZNF280C, ZNF75D, ZRSR2
Column: Table3.xlsx-HM_A_46XX-Gene_name
Caption: Click here for additional data file

Genes (114): ACOT9, AIFM1, AKAP17A, APOO, AR, ARHGAP4, ARMCX2, ARMCX4, ASMTL, ATP7A, ATRX, BCOR, BEX2, BEX4, BGN, BRCC3, CA5B, CD99, CD99L2, CDK16, CFP, CHM, CHRDL1, COL4A6, DDX3X, DHRSX, DOCK11, DYNLT3, EDA, EDA2R, EFNB1, FGD1, FTSJ1, GABRE, GDI1, GDPD2, GPC4, GPR143, GPR173, GRPR, GTPBP6, HDX, HEPH, IGSF1, IL13RA1, INTS6L, IQSEC2, KDM6A, LAGE3, LAMP2, MAGEA4, MAGED2, MAGEH1, MAOA, MAP7D3, MCF2, MED12, MORC4, MORF4L2, MTMR1, PABIR3, PCDH11X, PCYT1B, PDZD4, PHF8, PJA1, PLCXD1, PLP1, PLXNA3, PNMA3, PPP2R3B, PRPS2, PRRG3, PUDP, RBBP7, RPGR, RPS6KA6, RTL8B, SAT1, SHROOM2, SLC25A14, SLC35A2, SLC38A5, SLC7A3, SLC9A7, SLITRK4, SMC1A, SMIM10, SPRY3, SSR4, SYN1, TAF7L, TAFAZZIN, TBL1X, TCEAL4, TCEANC, TIMP1, TMSB4X, TNMD, TRMT2B, TSPAN6, TSR2, TXLNG, UBA1, UBE2A, UBL4A, USP9X, WDR13, WWC3, XIAP, ZBED1, ZNF280C, ZNF75D, ZRSR2
Column: Table3.xlsx-HM_B_46XX-GeneID
Caption: Click here for additional data file

Genes (113): ACOT9, AIFM1, AKAP17A, APOO, AR, ARHGAP4, ARMCX2, ARMCX4, ASMTL, ATP7A, ATRX, BCOR, BEX2, BEX4, BGN, BRCC3, CA5B, CD99, CD99L2, CDK16, CFP, CHM, CHRDL1, COL4A6, DDX3X, DHRSX, DOCK11, DYNLT3, EDA, EDA2R, EFNB1, FGD1, FTSJ1, GABRE, GDI1, GDPD2, GPC4, GPR143, GPR173, GRPR, GTPBP6, HDX, HEPH, IGSF1, IL13RA1, INTS6L, IQSEC2, KDM6A, LAGE3, LAMP2, MAGEA4, MAGED2, MAGEH1, MAOA, MAP7D3, MCF2, MED12, MORC4, MORF4L2, MTMR1, PABIR3, PCDH11X, PCYT1B, PDZD4, PHF8, PJA1, PLCXD1, PLP1, PLXNA3, PNMA3, PPP2R3B, PRPS2, PRRG3, PUDP, RBBP7, RPGR, RPS6KA6, RTL8B, SAT1, SHROOM2, SLC25A14, SLC35A2, SLC38A5, SLC7A3, SLC9A7, SLITRK4, SMC1A, SMIM10, SPRY3, SSR4, SYN1, TAF7L, TBL1X, TCEAL4, TCEANC, TIMP1, TMSB4X, TNMD, TRMT2B, TSPAN6, TSR2, TXLNG, UBA1, UBE2A, UBL4A, USP9X, WDR13, WWC3, XIAP, ZBED1, ZNF280C, ZNF75D, ZRSR2
Column: Table3.xlsx-HM_B_46XX-Gene_name
Caption: Click here for additional data file

Genes (119): ACOT9, AIFM1, AKAP17A, APOO, AR, ARHGAP4, ARMCX4, ARSD, ASMTL, ATP7A, ATRX, BCOR, BEX2, BEX4, BGN, BRCC3, C1GALT1C1, CA5B, CD99, CD99L2, CFP, CHM, CHRDL1, COL4A6, CSF2RA, DDX3X, DHRSX, DOCK11, DYNLT3, EDA, EDA2R, EFNB1, FGD1, GABRE, GDI1, GDPD2, GPC4, GPR143, GPR173, GPR50, GRPR, GTPBP6, GYG2, HDAC8, HEPH, IGSF1, IL13RA1, INTS6L, IQSEC2, KDM6A, LAGE3, LAMP2, LDOC1, MAGED1, MAGED2, MAGEH1, MAOA, MAP7D3, MED12, MORC4, MORF4L2, MTMR1, MXRA5, NKAP, PABIR3, PCDH11X, PCYT1B, PDZD4, PHF8, PJA1, PLCXD1, PLP1, PLXNA3, PNMA3, PPP2R3B, PRPS2, PRRG3, PUDP, RBBP7, RIBC1, RPGR, RPS6KA6, RTL8B, SAT1, SHROOM2, SLC25A14, SLC35A2, SLC38A5, SLC7A3, SLC9A7, SLITRK4, SMC1A, SMIM10, SPRY3, SSR4, SYN1, TAFAZZIN, TBL1X, TCEAL4, TCEANC, TIMP1, TMSB4X, TNMD, TRMT2B, TSPAN6, TSR2, TXLNG, UBA1, UBE2A, UBL4A, USP9X, VMA21, VSIG1, XIAP, ZBED1, ZNF280C, ZNF75D, ZRSR2, ZXDB
Column: Table3.xlsx-KS_1D_49XXXXY-GeneID
Caption: Click here for additional data file

Genes (118): ACOT9, AIFM1, AKAP17A, APOO, AR, ARHGAP4, ARMCX4, ARSD, ASMTL, ATP7A, ATRX, BCOR, BEX2, BEX4, BGN, BRCC3, C1GALT1C1, CA5B, CD99, CD99L2, CFP, CHM, CHRDL1, COL4A6, CSF2RA, DDX3X, DHRSX, DOCK11, DYNLT3, EDA, EDA2R, EFNB1, FGD1, GABRE, GDI1, GDPD2, GPC4, GPR143, GPR173, GPR50, GRPR, GTPBP6, GYG2, HDAC8, HEPH, IGSF1, IL13RA1, INTS6L, IQSEC2, KDM6A, LAGE3, LAMP2, LDOC1, MAGED1, MAGED2, MAGEH1, MAOA, MAP7D3, MED12, MORC4, MORF4L2, MTMR1, MXRA5, NKAP, PABIR3, PCDH11X, PCYT1B, PDZD4, PHF8, PJA1, PLCXD1, PLP1, PLXNA3, PNMA3, PPP2R3B, PRPS2, PRRG3, PUDP, RBBP7, RIBC1, RPGR, RPS6KA6, RTL8B, SAT1, SHROOM2, SLC25A14, SLC35A2, SLC38A5, SLC7A3, SLC9A7, SLITRK4, SMC1A, SMIM10, SPRY3, SSR4, SYN1, TBL1X, TCEAL4, TCEANC, TIMP1, TMSB4X, TNMD, TRMT2B, TSPAN6, TSR2, TXLNG, UBA1, UBE2A, UBL4A, USP9X, VMA21, VSIG1, XIAP, ZBED1, ZNF280C, ZNF75D, ZRSR2, ZXDB
Column: Table3.xlsx-KS_1D_49XXXXY-Gene_name
Caption: Click here for additional data file

Genes (38): ABCD1, AKAP17A, ARHGAP4, ARSD, ARSL, ASMTL, BGN, DACH2, EOLA2, GDPD2, GPR143, GTPBP6, GYG2, HCFC1, IL3RA, IRAK1, KLHL4, MAGEA4, MED12, MSL3, NAA10, NLGN4X, PDZD4, PLCXD1, PPP2R3B, PRPS2, PRRG3, PUDP, RLIM, SHROOM2, SLC6A8, SLC7A3, SPRY3, SSR4, TIMP1, TMEM187, ZNF280C, ZNF711
Column: Table3.xlsx-KS2_A_47XXY-GeneID; Table3.xlsx-KS2_A_47XXY-Gene_name
Caption: Click here for additional data file

Genes (37): ABCD1, AKAP17A, ARHGAP4, ARSD, ARSL, ASMTL, BGN, CD99, EOLA2, GABRE, GDPD2, GPR143, GYG2, HCFC1, HDX, HUWE1, IL3RA, IRAK1, MAGEA4, MED12, MXRA5, NAA10, NLGN4X, PDZD4, PLCXD1, PPP2R3B, PRPS2, PRRG3, PUDP, SHROOM2, SLC6A8, SLC7A3, SPRY3, SSR4, TMEM187, ZBED1, ZNF711
Column: Table3.xlsx-KS2_B_47XXY-GeneID; Table3.xlsx-KS2_B_47XXY-Gene_name
Caption: Click here for additional data file

Genes (110): AKAP17A, ARHGAP4, ARMCX2, ARMCX4, ARSD, ASMT, ASMTL, ATP11C, ATP6AP1, BCORL1, BEX1, BEX4, C1GALT1C1, CACNA1F, CD99, CD99L2, COL4A6, CSF2RA, DHRSX, DIAPH2, DKC1, DOCK11, DRP2, EBP, EIF2S3, ERCC6L, FAAH2, FLNA, G6PD, GEMIN8, GPC4, GPR143, GPR173, GPR50, GRIA3, GRIPAP1, GRPR, GTPBP6, HCFC1, HTATSF1, HUWE1, IGSF1, INTS6L, IRAK1, IRS4, KDM6A, KLHL4, LAGE3, LAMP2, MAP7D2, MECP2, MED12, MORC4, MORF4L2, MPP1, MTMR1, MXRA5, NAA10, NALF2, NHSL2, NUDT11, NUP62CL, OPHN1, PCYT1B, PDZD4, PIN4, PIR, PJA1, PLCXD1, PLP1, PLXNA3, PPP2R3B, PRKX, PRRG3, PTCHD1, PUDP, RBBP7, RBM41, REPS2, RIBC1, RPL39, RPS6KA3, RTL5, RTL8A, RTL8B, SLC25A6, SLC9A6, SLC9A7, SMC1A, SPRY3, SSR4, TBC1D25, TCEAL2, TCEAL4, TIMM17B, TMEM164, TMEM187, TMSB4X, TRMT2B, UBL4A, USP9X, UTP14A, WWC3, XIAP, ZBED1, ZC3H12B, ZFX, ZNF275, ZNF449, ZNF630
Column: Table3.xlsx-KS4_C_47XXY-GeneID; Table3.xlsx-KS4_C_47XXY-Gene_name
Caption: Click here for additional data file

Genes (109): AKAP17A, ARHGAP4, ARMCX2, ARMCX4, ARSD, ASMT, ASMTL, BCORL1, BEX1, BEX4, C1GALT1C1, CACNA1F, CD99, CD99L2, COL4A6, CSF2RA, DHRSX, DIAPH2, DKC1, DOCK11, EBP, EDA2R, EIF2S3, ERCC6L, FAAH2, FLNA, G6PD, GEMIN8, GPC4, GPR173, GRIA3, GRIPAP1, GRPR, GTPBP6, HAUS7, HCFC1, HTATSF1, HUWE1, IGSF1, IL3RA, INTS6L, IRAK1, IRS4, KDM6A, KLHL4, LAGE3, LAMP2, MAP7D2, MECP2, MED12, MID2, MMGT1, MORC4, MORF4L2, MPP1, MTMR1, MXRA5, NAA10, NALF2, NHSL2, NUDT11, NUP62CL, OPHN1, PCYT1B, PDZD4, PIN4, PIR, PJA1, PLCXD1, PLP1, PLXNA3, PNMA3, PPP2R3B, PRKX, PRRG3, PUDP, RBBP7, RBM3, REPS2, RPS6KA3, RTL8A, RTL8B, SLC25A6, SLC35A2, SLC9A6, SLC9A7, SMC1A, SMIM10, SPRY3, SSR4, SYAP1, TBC1D25, TCEAL2, TCEAL4, TCEANC, TENM1, TIMM17B, TMEM164, TMEM187, TMSB4X, TRMT2B, UBL4A, USP9X, UTP14A, ZBED1, ZC3H12B, ZFX, ZNF275, ZNF449
Column: Table3.xlsx-KS4_D_47XXY-GeneID; Table3.xlsx-KS4_D_47XXY-Gene_name
Caption: Click here for additional data file

Genes (107): ABCD1, ACOT9, AKAP17A, ANOS1, AR, ARAF, ARHGAP4, ARMCX4, ASMTL, ATP6AP1, ATP7A, ATRX, BCAP31, BEX1, BEX2, BGN, C1GALT1C1, CAPN6, CD99, CD99L2, CENPI, CFP, CHRDL1, COL4A6, CXorf38, DCAF12L2, DHRSX, DOCK11, EBP, EDA2R, EIF2S3, FLNA, GABRE, GDPD2, GRIPAP1, GRPR, GTPBP6, GYG2, HCFC1, HDAC8, HEPH, HUWE1, IDH3G, IGSF1, IL13RA1, IRS4, KLHL4, LAGE3, LDOC1, MAGEA4, MAOA, MAP3K15, MAP7D2, MAP7D3, MBTPS2, MED14, MORC4, MXRA5, NAP1L3, NUP62CL, PCYT1B, PDZD4, PIR, PJA1, PLCXD1, PLXNA3, PNMA3, PPP2R3B, PRKX, PRPS2, PTCHD1, PUDP, RBBP7, REPS2, RLIM, RPGR, RPL39, RTL8A, RTL8B, SEPTIN6, SHROOM2, SLC16A2, SLC25A6, SLC6A8, SLC7A3, SLC9A7, SMC1A, SOX3, SPRY3, SSR4, STEEP1, TFE3, TIMP1, TMEM47, TMSB4X, TSPAN6, TSR2, UBA1, UBL4A, USP51, WWC3, ZBED1, ZCCHC18, ZNF275, ZNF41, ZNF75D, ZRSR2
Column: Table3.xlsx-KS3_A_47XXY-GeneID; Table3.xlsx-KS3_A_47XXY-Gene_name
Caption: Click here for additional data file

Genes (78): AKAP17A, APOO, ARHGAP4, ASMTL, BCOR, BGN, CA5B, CACNA1F, CCDC22, CD99, DDX3X, DHRSX, EBP, EDA2R, EIF2S3, FAAH2, FGD1, FLNA, FMR1, FUNDC1, GABRE, GPKOW, GPR173, GRIPAP1, GTPBP6, HCFC1, HDX, HEPH, HTATSF1, IRAK1, KDM6A, LAGE3, MAGEA4, MAGEH1, MAOA, MAP7D2, MAP7D3, MBTPS2, MED14, MXRA5, NAA10, NHS, NSDHL, OPHN1, OTUD5, PDZD4, PHF8, PLCXD1, PLXNA3, PNMA3, PPP2R3B, PRKX, RBBP7, RGN, RLIM, RPGR, RPS6KA3, RTL8A, RTL8B, SMC1A, SPIN4, SPRY3, SSR4, SYN1, TBC1D25, TCEAL4, TFE3, TIMM17B, TIMP1, TMEM187, TMSB4X, TXLNG, UBL4A, USP11, WWC3, ZBED1, ZNF75D, ZRSR2
Column: Table3.xlsx-KS5_A_47XXY-GeneID; Table3.xlsx-KS5_A_47XXY-Gene_name
Caption: Click here for additional data file

Genes (10): AKAP17A, ASMTL, CD99, DHRSX, GTPBP6, HUWE1, MAGED2, PJA1, PLCXD1, PPP2R3B
Column: Table3.xlsx-KS6_A_46XY-GeneID; Table3.xlsx-KS6_A_46XY-Gene_name
Caption: Click here for additional data file

Genes (13): AKAP17A, ARSD, ASMTL, CAPN6, CD99, DHRSX, GTPBP6, PJA1, PLCXD1, POLA1, PPP2R3B, TAF1, WDR13
Column: Table3.xlsx-KS6_B_47XXY-GeneID; Table3.xlsx-KS6_B_47XXY-Gene_name
Caption: Click here for additional data file

Genes (97): AIFM1, AKAP17A, ANOS1, APOO, ARHGAP4, ARMCX4, ARSD, ASMTL, ATP7A, ATRX, BCOR, C1GALT1C1, CA5B, CAPN6, CASK, CCDC22, CD99, CFP, CHRDL1, CSF2RA, DHRSX, DOCK11, EBP, EDA2R, EFNB1, EIF2S3, FANCB, FGD1, GDPD2, GK, GNL3L, GPR173, GRIA3, GRIPAP1, GTPBP6, GYG2, HEPH, HS6ST2, HTATSF1, IGSF1, IL13RA1, INTS6L, KDM6A, KIF4A, KLHL13, KLHL4, LAMP2, MAGEH1, MAP7D3, MCTS1, MORC4, NAP1L2, PIM2, PIR, PJA1, PLCXD1, PLP1, PLXNA3, PPP2R3B, PRICKLE3, PRKX, PRPS2, PUDP, RBBP7, RBM3, RIBC1, RPL39, RPS4X, RTL8A, RTL8B, SHROOM2, SLC10A3, SLC25A6, SLC7A3, SLC9A7, SPRY3, SYN1, TBC1D25, TCEAL4, TCEANC, TFE3, TIMP1, TMEM47, TMSB4X, TNMD, TRMT2B, TRO, TSPAN6, TSR2, UBL4A, USP11, USP9X, WWC3, XIAP, ZBED1, ZBTB33, ZNF280C
Column: Table3.xlsx-KS7_A_48XXXY-GeneID; Table3.xlsx-KS7_A_48XXXY-Gene_name
Caption: Click here for additional data file

Genes (110): AIFM1, AKAP17A, ANOS1, APOO, ARHGAP4, ARMCX4, ARSD, ASMTL, ATP11C, ATP7A, ATRX, BCOR, C1GALT1C1, CA5B, CAPN6, CCDC22, CD99, CFP, CHRDL1, CLCN4, CSF2RA, DHRSX, DOCK11, EBP, EDA2R, EFNB1, EIF2S3, EOLA1, FANCB, FGD1, GDPD2, GNL3L, GPR173, GRIA3, GRIPAP1, GTPBP6, GYG2, HEPH, HS6ST2, HTATSF1, HUWE1, IGSF1, IL13RA1, INTS6L, KDM5C, KDM6A, KIF4A, KLF8, KLHL13, KLHL4, LAMP2, MAGEH1, MAP7D3, MORC4, MXRA5, NAP1L2, PCSK1N, PIM2, PIR, PJA1, PLCXD1, PLP1, PLXNA3, PORCN, PPP2R3B, PRICKLE3, PRKX, PRPS2, PRRG3, PTCHD1, PUDP, RAP2C, RBBP7, RBM3, RIBC1, RPL39, RPS4X, RTL5, RTL8A, RTL8B, SHROOM2, SLC10A3, SLC25A14, SLC25A5, SLC25A6, SLC7A3, SLC9A7, SPRY3, SYN1, TBC1D25, TCEAL4, TCEANC, TFE3, TIMP1, TMEM47, TMSB4X, TRMT2B, TRO, TSPAN6, TSR2, UBL4A, USP11, USP9X, VSIG1, WWC3, XIAP, ZBED1, ZBTB33, ZNF280C, ZXDB
Column: Table3.xlsx-KS7_B_49XXXXY-GeneID; Table3.xlsx-KS7_B_49XXXXY-Gene_name
Caption: Click here for additional data file

Paper: PMC8850648 (part 2 of 4)
